Gene lists read by software from the paper's tables and supplementary files (Rummagene). Names were converted to human gene symbols, whatever the organism studied; row order is not kept.

Genes (7): CCR7 MMP2 MMP3 IL6 MMP13 MRC1 IL10
Column: JEV2-14-e70159-s001.docx-0-Gene_mouse

Paper: PMC12408357
